Source: Rummagene, which extracts columns of genes from supplementary tables. Genes are given as human symbols even where the study used another organism, and not in the table's order.

Genes (70): ACKR3, ALDH1A3, ANXA1, APP, AQP3, ATP6V0B, CEACAM6, CLCA4, CLDN1, COL17A1, COX5B, COX7B, COXFA4, CSTA, CTSC, CXCL2, CXCL8, DSC3, DUSP7, FAM114A1, FMNL2, GLTP, GPNMB, GPX2, HLA-DMB, HSPB1, HSPD1, IFITM3, IGFBP6, IL1RN, ITGA6, KRT14, KRT15, KRT16, KRT17, KRT18, KRT5, KRT6A, KRT7, KYNU, LYPD3, MAFF, MAOA, MSMB, MYC, NGFR, ODC1, PHLDA3, PI3, PLCG2, PLP2, RARRES1, RARRES2, S100A10, S100A16, S100A2, S100A8, SCGB1A1, SCGB3A1, SERPINB1, SERPINB5, SFN, SLPI, SOX4, SPRR1B, SPTSSB, ST14, TMSB4X, TP63, VMO1
Column: media-2.xlsx-48hpi_remdesivir-Unnamed_1
Caption: defined by cell type (basal, ciliated ionocytes), the majority were undefined (Fig. 2B and **Supplemental table 2**)

Genes (46): ALDH1A3, ATP6V0B, BPIFA2, C3, CAPN13, CD74, CEACAM6, CFTR, CP, CPD, CTSC, CXCL1, CXCL6, EPCAM, FAM114A1, GOLM1, H2AJ, HLA-DMB, HLA-DRA, IGFBP5, KRT7, LIMA1, LXN, LYPD2, MSMB, MUC5B, MYO6, PI3, PIGR, PLK2, PRSS23, PSCA, RARRES1, RARRES2, SCGB1A1, SCGB3A1, SLC12A2, SLC34A2, SLC4A4, SLPI, TMEM45A, TSPAN1, UCP2, VMO1, XBP1, ZG16B
Column: media-2.xlsx-48hpi_remdesivir-Unnamed_2
Caption: defined by cell type (basal, ciliated ionocytes), the majority were undefined (Fig. 2B and **Supplemental table 2**)

Genes (218): AGPAT2, AGR3, AHSA1, AKAP14, ALDH3A1, ALDH3B1, ANKRD37, ANKRD65, ANKRD66, APOO, ARHGAP39, ARL3, ARL6IP5, ARLN, ATF3, ATP6V0A4, AZIN1, B3GNT7, B9D1, BASP1, C11orf97, C12orf75, C5orf15, CALM1, CAPS, CAPSL, CARS1, CAST, CCDC107, CCDC170, CCDC181, CCDC33, CCDC74B, CD164, CD59, CD74, CD9, CETN2, CFAP144, CFAP251, CFAP276, CFAP90, CFAP95, CIB1, CIBAR2, CIMAP1B, CIMAP3, CIMIP1, CIMIP2B, CKB, COX7B, CRIP1, CST6, CSTPP1, CTSS, CTXN1, CYB561A3, CYP4B1, CYSTM1, DALRD3, DDAH2, DMKN, DNAAF11, DNAAF3, DNAI4, DNAI7, DNAJB2, DNPH1, DPCD, DRC1, DRC2, DRC9, DYNC2LI1, DYNLL1, DYNLRB2, DYNLT1, DYNLT2B, DYNLT4, ECRG4, EFCAB10, EFHC2, ENDOG, ENKUR, ENPP5, EZR, FAM114A1, FAM174A, FAM174B, FAM216B, FAM229B, FAM81B, FBXW9, FOXP1, FXYD3, GET1, GNA11, GOLM1, GPR162, GPX4, H1-2, H2AJ, HILPDA, HIPK1, HLA-DPA1, HLA-DRA, HLA-DRB1, HMGN3, HOATZ, HSP90AA1, HSPBP1, IFI27, IFT22, IFT43, IFT46, IFT57, IGFBP7, IK, IQCE, IQCK, ISCA2, KIF19, KIF9, LAP3, LIAT1, LRRC10B, LRRC23, LRRC34, LRRC46, LRRC73, LRWD1, LXN, LYPD2, MAPRE3, MGMT, MLF1, MORN2, MORN5, MPC1, MSMB, MTSS2, MUC5B, MYCBP, MYO6, NME5, NME7, NQO1, ODAD2, ODAD4, OSBPL1A, PACRG, PAIP2, PIERCE1, PIGR, PLAAT3, PLAAT4, PLAC8, PLEKHB1, POLR2I, PPIL6, PPP1R7, PRDX1, PRDX5, PRKAR1A, PSCA, PSENEN, REPIN1, RHPN2, RIIAD1, ROPN1L, RPA3, RRAD, RRM2B, RSPH1, RSPH4A, RUVBL1, RUVBL2, SAA2, SCGB1A1, SCGB3A1, SDHC, SLC34A2, SLPI, SMIM22, SMYD2, SNTN, SOD1, SPA17, SPAG16, SPAG6, SPMIP6, SRI, SSB, STMND1, STOML3, STYXL1, TCTN1, TEKT1, TMEM107, TMEM190, TMEM231, TPPP3, TSPAN1, TSPAN19, TSTD1, TUBA1A, TUBA4B, TUBB4B, UCP2, UFC1, UGDH, ULK4, VCF2, VRK3, VWA3B, WDR38, WDR54, ZDHHC1, ZNHIT2
Column: media-2.xlsx-48hpi_remdesivir-Unnamed_3
Caption: defined by cell type (basal, ciliated ionocytes), the majority were undefined (Fig. 2B and **Supplemental table 2**)

Genes (23): C3, CA12, CD74, CP, CX3CL1, DYNLT1, FBXO32, HLA-A, IFI27, IFITM1, IFITM3, IGFBP5, LAP3, LGALS9, LIMA1, PLAAT4, PLAC8, RTP4, SCARB2, SLC6A14, SP110, TGM2, TMSB4X
Column: media-2.xlsx-48hpi_remdesivir-Unnamed_4
Caption: defined by cell type (basal, ciliated ionocytes), the majority were undefined (Fig. 2B and **Supplemental table 2**)

Genes (2277): ABCA13, ABCA5, ABCC1, ABCC3, ABCC5, ABCD3, ABCD4, ABHD11, ABHD2, ABHD3, ABI1, ABI2, ABLIM1, ABRACL, ACADM, ACAT1, ACKR3, ACO2, ACOT7, ACSL3, ACSS2, ACTB, ACTG1, ACTN1, ACTN4, ACYP1, ADA2, ADAM17, ADAR, ADD1, ADD3, ADGB, ADGRF1, ADH1C, ADH7, ADIRF, ADM, ADSS2, AFF1, AGO2, AGPAT2, AGR2, AGR3, AGTRAP, AHCY, AHCYL1, AHI1, AHNAK, AHNAK2, AHSA1, AK7, AK9, AKAP13, AKAP14, AKAP8L, AKAP9, AKIRIN2, AKNA, AKR1B10, AKR1C1, AKR1C2, AKR1C3, AKR7A2, ALCAM, ALDH1A1, ALDH1A3, ALDH2, ALDH3A1, ALDH3B1, ALKBH5, ALMS1, ALOX12, ALOX15, AMIGO2, ANK3, ANKRD10, ANKRD13D, ANKRD26, ANKRD36B, ANKRD36C, ANKRD37, ANKRD42, ANKRD54, ANKRD66, ANKUB1, ANKZF1, ANP32B, ANP32E, ANXA1, ANXA10, ANXA11, ANXA2, ANXA3, ANXA5, ANXA7, AOPEP, AP1G1, AP2S1, APBB2, APIP, APLP2, APOL6, APOO, APP, APPL2, AQP3, AQP4, AQP5, AREG, ARF4, ARFGEF3, ARFIP2, ARG2, ARGLU1, ARHGAP18, ARHGAP21, ARHGAP32, ARHGAP39, ARHGAP42, ARHGAP5, ARHGEF28, ARID1B, ARID4B, ARL13B, ARL3, ARL4A, ARL4C, ARL4D, ARL6IP5, ARLN, ARMC2, ARMC3, ARPC2, ARPC3, ARPC5, ARPC5L, ARTN, ASAH1, ASPH, ASS1, ASXL1, ATF3, ATG4B, ATOX1, ATP12A, ATP1A1, ATP1B1, ATP1B3, ATP2A2, ATP2B1, ATP5F1E, ATP5IF1, ATP5ME, ATP5MF, ATP5MG, ATP5MJ, ATP5PB, ATP6V0A4, ATP6V0B, ATP6V0D1, ATP6V1D, ATP6V1F, ATP8B1, ATP9A, ATRX, ATXN1, ATXN2, AURKAIP1, AVPI1, AZIN1, B2M, B3GNT5, B3GNT7, B4GALT4, B4GALT5, B9D1, BAALC, BAG1, BAG3, BAG5, BAIAP2, BAIAP2L1, BAIAP3, BANF1, BASP1, BAZ1B, BAZ2A, BAZ2B, BBLN, BBOF1, BBS2, BBS5, BBX, BCAM, BCAS1, BCCIP, BCL2L1, BCL6, BCLAF1, BCO2, BDH2, BEX2, BICDL1, BICDL2, BIN3, BLOC1S1, BMAL2, BMP2, BPIFA1, BPIFA2, BPIFB1, BSPRY, BTF3, BTG2, BTG3, BUD23, BZW1, C11orf16, C11orf96, C11orf97, C12orf75, C19orf33, C1orf56, C20orf96, C21orf58, C22orf15, C5AR1, C5orf15, C6orf118, C6orf132, C6orf62, C7orf57, C9orf72, CA12, CAB39, CABCOCO1, CACYBP, CALCOCO1, CALD1, CALM1, CALM2, CALM3, CALR, CAMSAP1, CAMSAP2, CANX, CAP2, CAPG, CAPN12, CAPN2, CAPS, CAPS2, CAPSL, CARHSP1, CARS1, CASP7, CAST, CAT, CATIP, CAV2, CAVIN1, CBLC, CBX5, CC2D1A, CC2D2A, CCDC107, CCDC146, CCDC157, CCDC17, CCDC170, CCDC180, CCDC181, CCDC186, CCDC187, CCDC190, CCDC191, CCDC28A, CCDC30, CCDC33, CCDC34, CCDC39, CCDC40, CCDC60, CCDC66, CCDC69, CCDC74A, CCDC74B, CCDC78, CCDC80, CCDC85B, CCDC88B, CCDC88C, CCL20, CCND1, CCND2, CCNDBP1, CCNO, CCP110, CCPG1, CD109, CD14, CD164, CD164L2, CD24, CD44, CD46, CD55, CD59, CD63, CD74, CD81, CD9, CD99, CDC42, CDC42EP5, CDC42SE1, CDC50A, CDCP1, CDH3, CDHR3, CDHR4, CDK13, CDK2AP1, CDK5RAP2, CDKN1A, CDKN1B, CDS1, CEACAM1, CEACAM5, CEACAM6, CEBPB, CEBPD, CELF1, CEMIP, CENPM, CENPW, CEP126, CEP83, CEP89, CEP95, CEP97, CERS6, CES1, CES2, CES4A, CETN2, CFAP100, CFAP119, CFAP126, CFAP144, CFAP157, CFAP184, CFAP210, CFAP221, CFAP251, CFAP263, CFAP276, CFAP298, CFAP299, CFAP300, CFAP36, CFAP43, CFAP44, CFAP45, CFAP46, CFAP47, CFAP52, CFAP53, CFAP54, CFAP57, CFAP65, CFAP69, CFAP70, CFAP73, CFAP74, CFAP77, CFAP90, CFAP91, CFAP95, CFAP96, CFDP1, CFL1, CFLAR, CGN, CHCHD10, CHD2, CHI3L1, CHL1, CHMP2A, CHMP5, CHORDC1, CHST1, CHST6, CHST9, CIB1, CIBAR2, CIMAP1B, CIMAP3, CIMIP1, CIMIP2B, CIPC, CIRSR, CISD1, CITED4, CKAP4, CKB, CKLF, CLCA4, CLDN1, CLDN10, CLDN12, CLDN3, CLDN4, CLDN7, CLDND1, CLEC7A, CLIC6, CLINT1, CLIP1, CLIP4, CLK1, CLMB, CLMN, CLSTN1, CLTC, CLU, CLXN, CMPK1, CMTM6, CMYA5, CNDP2, CNTRL, COA3, COG7, COL17A1, COL21A1, COMTD1, COPA, COPB2, COPG1, COPRS, COQ4, CORO2A, COX14, COX17, COX5A, COX5B, COX6A1, COX6B1, COX6B2, COX6C, COX7A2, COX7B, COX8A, COXFA4, CP, CPD, CPEB4, CPLANE1, CPM, CRABP2, CRACDL, CRAT, CREB3, CREB3L1, CREB5, CREG1, CRIP1, CRIP2, CROCC, CRTAP, CRY2, CRYAB, CSNK1A1, CSNK1E, CSNK1G2, CSNK2A1, CSNK2A2, CSPP1, CST3, CST6, CSTA, CSTB, CSTPP1, CTBP2, CTNNA1, CTNNB1, CTNND1, CTSB, CTSC, CTSD, CTSH, CTSS, CTXN1, CXCL1, CXCL14, CXCL17, CXCL2, CXCL3, CXCL8, CXXC5, CYB561, CYB561A3, CYB5A, CYB5R1, CYBA, CYP1B1, CYP24A1, CYP3A5, CYP4B1, CYP4F3, CYP4X1, CYSTM1, DALRD3, DAPP1, DAW1, DAZAP2, DBI, DCAF12, DCAF5, DCDC1, DCLRE1C, DDAH1, DDAH2, DDB1, DDIT3, DDIT4, DDR1, DDX17, DDX21, DDX24, DDX3Y, DDX42, DDX5, DEDD2, DEFB1, DEGS2, DENND2B, DENND2C, DENND6B, DESI1, DGKH, DGLUCY, DHCR24, DHRS3, DHRS7, DHRS9, DHX40, DHX57, DIAPH2, DIP2A, DIXDC1, DKK3, DLEC1, DLG1, DMKN, DMXL2, DNAAF1, DNAAF11, DNAAF3, DNAAF4, DNAAF5, DNAAF6, DNAH10, DNAH11, DNAH12, DNAH2, DNAH3, DNAH5, DNAH6, DNAH7, DNAH9, DNAI1, DNAI2, DNAI3, DNAI4, DNAI7, DNAJA1, DNAJA4, DNAJB1, DNAJB13, DNAJB2, DNAJB4, DNAJB6, DNAJB9, DNAJC1, DNAJC3, DNAL1, DNAL4, DNALI1, DNMBP, DNPH1, DNTTIP2, DOC2A, DPCD, DPM3, DPY30, DRAM2, DRAP1, DRC1, DRC10, DRC12, DRC2, DRC3, DRC4, DRC8, DRC9, DSC3, DSE, DSG2, DSG3, DSP, DST, DSTN, DTHD1, DUOX1, DUSP1, DUSP10, DUSP18, DUSP4, DUSP5, DUSP6, DUSP7, DYDC2, DYNC2H1, DYNC2I1, DYNC2I2, DYNC2LI1, DYNLL1, DYNLRB1, DYNLRB2, DYNLT1, DYNLT2B, DYNLT4, DYNLT5, DZIP3, ECRG4, ECT2L, EEF1A1, EEF1B2, EEF1D, EEF2, EEIG1, EFCAB10, EFCAB12, EFHB, EFHC1, EFHC2, EFNB1, EGFR, EGR1, EHF, EIF1, EIF1AX, EIF1B, EIF2AK1, EIF2S3, EIF3D, EIF3E, EIF3H, EIF3K, EIF3L, EIF3M, EIF4B, EIF4EBP1, EIF4G3, EIF5A, EIF6, ELF1, ELF3, ELK3, ELOB, ELOVL5, EMB, EMC3, EML2, EMP1, EMP2, EMP3, EMSY, ENAH, ENDOG, ENKD1, ENKUR, ENO1, ENOSF1, ENPP4, ENSA, EP400, EPAS1, EPB41L4B, EPCAM, EPHX1, EPS8, EPS8L1, EPS8L2, ERBB3, EREG, ERGIC1, ERGIC3, ERICH3, ERMP1, ERRFI1, ETFB, ETHE1, ETNK1, EVA1C, EVI5, EVL, EWSR1, EXOC4, EXPH5, EZR, F11R, F3, FA2H, FABP5, FADS1, FAM107B, FAM114A1, FAM120A, FAM13A, FAM161A, FAM162A, FAM174A, FAM174B, FAM184A, FAM216B, FAM221A, FAM227A, FAM229B, FAM3C, FAM3D, FAM47E, FAM53C, FAM81B, FANCE, FANK1, FARP1, FAT2, FAU, FBL, FBLIM1, FBLN1, FBXO32, FBXO34, FBXW9, FDFT1, FDXR, FER1L6, FERMT1, FEZ1, FGFBP1, FGGY, FHAD1, FIS1, FKBP9, FLNA, FLNB, FMNL2, FNDC3B, FOS, FOSL1, FOXA1, FOXC1, FOXJ1, FOXN3, FOXO1, FOXO3, FOXP1, FOXQ1, FRMD6, FRMPD2, FSCN1, FST, FTH1, FTL, FTO, FUT2, FUZ, FXR1, FXYD3, FXYD5, FZD6, G0S2, G6PD, GADD45B, GADD45GIP1, GAK, GAN, GAPDH, GAPVD1, GBP3, GCC2, GCHFR, GCLC, GCLM, GCNT1, GDA, GDE1, GDF15, GDI1, GET1, GFER, GFM2, GFPT1, GGA1, GIPR, GJA1, GJB2, GK, GLI3, GLIPR2, GLIS3, GLRX, GLTP, GLUL, GMDS, GNA11, GNAS, GNB2, GNE, GNG12, GNPDA1, GOLGB1, GOLM1, GOLM2, GON4L, GON7, GOSR1, GPAT3, GPBP1, GPNMB, GPR107, GPR162, GPRC5A, GPT2, GPX2, GPX4, GPX8, GRAMD1C, GRAMD2B, GRIN3B, GRN, GRPEL2, GSDMD, GSN, GSTA1, GSTA2, GSTK1, GSTO1, GSTP1, GTF2E2, GTF2I, H1-10, H2AJ, H2AZ1, H2AZ2, H3-3A, H4C3, HACD3, HACD4, HAGH, HAGHL, HAS3, HBEGF, HDAC7, HEATR5A, HEBP1, HEBP2, HECTD1, HERC4, HERPUD1, HES1, HES4, HES6, HEXIM1, HEY1, HIBADH, HIBCH, HIF1A, HILPDA, HIPK1, HIVEP1, HK1, HLA-B, HLA-DMB, HLA-DPA1, HLA-DRA, HLA-DRB1, HMGA1, HMGB2, HMGB3, HMGCS1, HMGN3, HMOX1, HNRNPA1, HNRNPA2B1, HNRNPF, HNRNPL, HNRNPU, HOATZ, HOMER3, HP1BP3, HPGD, HPS5, HS3ST1, HS3ST6, HSBP1, HSBP1L1, HSD17B2, HSD17B7, HSP90AA1, HSP90AB1, HSP90B1, HSPA13, HSPA1A, HSPA1B, HSPA4, HSPA4L, HSPA5, HSPA6, HSPA8, HSPB1, HSPBP1, HSPD1, HSPE1, HSPH1, HYDIN, IARS1, IBTK, ICA1L, ICMT, ID1, IDH1, IDH2, IDI1, IDS, IER2, IER3, IER5L, IFI16, IFI27, IFI27L2, IFI6, IFITM2, IFITM3, IFNGR2, IFRD1, IFT122, IFT140, IFT172, IFT22, IFT25, IFT27, IFT38, IFT43, IFT46, IFT54, IFT56, IFT57, IFT74, IFT80, IFT81, IFT88, IFTAP, IGBP1, IGF1R, IGF2BP2, IGFBP2, IGFBP3, IGFBP5, IGFBP6, IGFBP7, IK, IKBKB, IL18, IL1A, IL1RN, IL20, IL20RB, IL32, IMPDH2, INAVA, INHBB, INPP1, INPP4B, INSIG1, INSR, INTS10, INTS3, INTU, IQCB1, IQCE, IQCK, IQGAP1, IQSEC1, IQUB, IRF1, IRF2, IRF2BP2, IRF2BPL, IRF3, IRF6, IRX3, ISG15, ISG20, ISOC2, IST1, ITGA2, ITGA3, ITGA6, ITGAV, ITGB1, ITGB4, ITPR3, JAG1, JARID2, JHY, JKAMP, JMJD1C, JPT1, JPT2, JTB, JUN, JUNB, JUND, KATNIP, KCNK1, KCTD12, KDELR1, KDM2A, KDM5B, KDM6B, KHDC4, KIAA0232, KIAA0319L, KIAA0513, KIF13B, KIF19, KIF21A, KIF27, KIF3A, KIF3B, KIF5B, KIF9, KIFAP3, KLF13, KLF2, KLF3, KLF5, KLF6, KLF7, KLHL24, KLHL28, KLHL5, KLHL6, KLK11, KMT2A, KMT2E, KMT5C, KNDC1, KPNA1, KPNA3, KPNA5, KPNA6, KPNB1, KRT10, KRT14, KRT15, KRT16, KRT17, KRT18, KRT19, KRT23, KRT5, KRT6A, KRT7, KTN1, KYNU, LAD1, LAMA3, LAMB3, LAMC2, LAMTOR2, LAMTOR5, LAP3, LAPTM4B, LARP6, LAYN, LCA5, LCN2, LCOR, LDHA, LDHB, LDLR, LDLRAD1, LENG8, LEPROT, LGALS3, LGALS7, LGALS7B, LIAT1, LIF, LIMCH1, LIMS1, LIPH, LLGL2, LMAN1, LMLN, LMNA, LMO4, LMO7, LPIN1, LRAT, LRBA, LRP1, LRP10, LRP11, LRRC10B, LRRC23, LRRC34, LRRC4, LRRC46, LRRC71, LRRC73, LRRC75A, LRRC8A, LRRC8E, LRRFIP1, LRRIQ1, LRTOMT, LRWD1, LSM4, LTBP4, LURAP1L, LXN, LY6D, LY6E, LYN, LYPD2, LYPD3, LZTFL1, MACC1, MACF1, MACROH2A1, MAFF, MAK, MAL2, MAML2, MANF, MAOA, MAP1A, MAP1B, MAP1LC3A, MAP1LC3B, MAP2K3, MAP3K13, MAP3K19, MAP3K2, MAP4, MAP9, MAPK10, MAPK13, MAPK15, MAPK3, MAPK6, MAPRE3, MARCKS, MARCKSL1, MARF1, MARK3, MAST4, MAT2A, MAT2B, MATCAP2, MBNL2, MBOAT2, MBOAT7, MBP, MBTPS1, MCRIP2, MDH1, MDK, MDM2, MDM4, ME1, MEAF6, MECP2, MED10, MED15, MED21, MED25, MEF2A, MET, METRN, METTL16, METTL26, METTL27, MFSD1, MFSD6, MGAT4B, MGMT, MGST1, MGST2, MGST3, MICAL2, MICAL3, MICALL1, MICOS10, MICOS13, MID1, MIDN, MIEN1, MINDY2, MIS18BP1, MISP, MITF, MKNK2, MKRN1, MLF1, MLPH, MLXIP, MMP10, MMP13, MMP14, MMP24OS, MNS1, MOB1A, MOK, MORF4L1, MORF4L2, MORN1, MORN2, MORN3, MORN5, MPC1, MPC2, MPDZ, MPHOSPH6, MPP7, MPRIP, MPST, MPZL2, MPZL3, MRNIP, MRPL14, MRPL18, MRPL23, MRPL33, MRPL34, MRPL40, MRPL41, MRPL42, MRPS21, MRPS31, MS4A8, MSI2, MSMB, MSMO1, MSN, MSRB1, MT-ATP6, MT-CO1, MT-CO2, MT-CO3, MT-CYB, MT-ND1, MT-ND2, MT-ND3, MT-ND4L, MT-ND5, MT1E, MT1X, MT2A, MTCH1, MTDH, MTHFD2, MTMR12, MTSS2, MTUS1, MUC1, MUC13, MUC15, MUC16, MUC20, MUC4, MUC5B, MVP, MXI1, MYC, MYCBP, MYEF2, MYH14, MYH9, MYL12A, MYL6, MYO1D, MYO1E, MYO5B, MYO5C, MYO6, N4BP2L2, NAA20, NAA38, NACA, NAMPT, NANS, NAP1L1, NAP1L4, NARF, NAT14, NBEA, NBL1, NBR1, NCF1, NCF2, NCK2, NDRG1, NDRG2, NDUFA1, NDUFA2, NDUFA3, NDUFAF3, NDUFB1, NDUFB10, NDUFB2, NDUFB3, NDUFB4, NDUFB7, NDUFC1, NDUFC2, NDUFS3, NDUFS6, NDUFS7, NDUFS8, NDUFV2, NEBL, NECTIN1, NECTIN4, NEK10, NEK11, NEK5, NELFE, NET1, NFE2L1, NFIA, NFIB, NFIC, NFKBIA, NFKBIZ, NFX1, NGFR, NHERF1, NHERF2, NHSL3, NIBAN1, NICOL1, NKTR, NMB, NME3, NME4, NME5, NME7, NOB1, NOP10, NOP53, NOTCH1, NOTCH3, NPEPPS, NPHP1, NPM1, NQO1, NR2F6, NRARP, NRDC, NRG1, NRIP1, NRP2, NSD3, NSG1, NSUN7, NTHL1, NTN4, NUAK1, NUCB2, NUCLEOLIN, NUDC, NUDT4, NUDT5, NUMA1, NUP50, NUPR1, NWD1, OCEL1, OCIAD2, OCLN, ODAD1, ODAD2, ODAD4, ODC1, ODF2, ODF2L, OGA, OGFR, OLA1, OMG, ORAI2, ORC4, OSBPL1A, OSBPL8, OSBPL9, OSCP1, OSTC, OTUD7B, P4HA1, P4HA2, P4HTM, PABPC1, PABPC4, PACRG, PAIP2, PALLD, PALMD, PAPOLA, PARP14, PCK2, PCM1, PCSK1N, PCSK5, PDCD5, PDCD6IP, PDE4DIP, PDIA4, PDIA6, PDLIM1, PDLIM4, PDLIM7, PDPK1, PDXDC1, PDXK, PEBP1, PEDS1, PER2, PFDN2, PFDN5, PFN1, PGAM1, PGAP1, PGD, PGM2L1, PGRMC1, PHF20L1, PHGDH, PHIP, PHLDA1, PHLDA2, PHLDA3, PHLDB2, PHLPP1, PHTF1, PHYHIP, PI3, PIERCE1, PIGR, PIH1D2, PILRB, PIM3, PIR, PITPNM1, PITX1, PJA2, PKD1, PKIG, PKN1, PLAAT2, PLAAT3, PLAAT4, PLAC8, PLAU, PLAUR, PLCB4, PLCD3, PLCE1, PLEC, PLEK2, PLEKHB1, PLEKHG3, PLEKHH3, PLEKHS1, PLIN2, PLIN3, PLIN5, PLP2, PLPP2, PLPPR3, PLS1, PLTP, PLXDC2, PLXNB1, PLXNB2, PMAIP1, PMEPA1, PNISR, PNKD, PNLIPRP3, PNPLA2, PNRC1, POC1B, POFUT2, POGZ, POLD3, POLR1D, POLR2B, POLR2I, POLR2L, POLR3K, POR, PPIA, PPIB, PPID, PPIL6, PPM1H, PPME1, PPOX, PPP1CB, PPP1R13L, PPP1R15A, PPP1R15B, PPP1R7, PPP2CB, PPP2R2A, PPP2R2C, PPP4R3B, PPP6R1, PPTC7, PRDX1, PRDX2, PRDX3, PRDX5, PRDX6, PRELID1, PRKAG2, PRKAR1A, PRKAR2A, PRKD2, PRNP, PROM1, PROM2, PROS1, PRR13, PRR15, PRR29, PRR36, PRRC2C, PRRG4, PRSS12, PRSS22, PRSS23, PSCA, PSENEN, PSMA1, PSMA7, PSMB9, PSMD7, PSME2, PSME4, PSMG3, PTBP1, PTBP3, PTGES2, PTGES3, PTGR1, PTGS2, PTHLH, PTMA, PTMS, PTOV1, PTP4A2, PTPA, PTPN12, PTPN14, PTPRF, PTRH1, PUM1, PYCARD, RAB10, RAB11A, RAB11FIP1, RAB11FIP4, RAB25, RAB27B, RAB32, RAB36, RAB5IF, RABAC1, RABGAP1L, RABL2A, RABL2B, RAC1, RAC2, RACK1, RAD9A, RAET1G, RALGAPA2, RALGDS, RAN, RAPGEF2, RAPH1, RARRES1, RARRES2, RASAL2, RASD1, RASEF, RASSF8, RB1CC1, RBBP8, RBM14, RBM39, RBM47, RBMS1, RBP1, RBPJ, RCAN3, RDH10, REPIN1, RER1, RERE, RESF1, RETREG1, RFX2, RFX3, RGCC, RGS22, RHBDD2, RHEB, RHOB, RHOBTB2, RHOBTB3, RHOU, RHOV, RHPN1, RHPN2, RIBC1, RIC3, RICTOR, RIIAD1, RIMS1, RIPOR2, RND3, RNF114, RNF130, RNF19A, RNF19B, RNH1, RNMT, RNPEP, ROMO1, ROPN1L, RP1, RPA3, RPGR, RPL10, RPL10A, RPL11, RPL12, RPL13, RPL13A, RPL14, RPL15, RPL18, RPL18A, RPL19, RPL21, RPL22, RPL22L1, RPL23, RPL23A, RPL24, RPL26, RPL27, RPL27A, RPL28, RPL29, RPL3, RPL30, RPL31, RPL32, RPL34, RPL35, RPL35A, RPL36, RPL36A, RPL37, RPL37A, RPL38, RPL39, RPL4, RPL41, RPL5, RPL6, RPL7, RPL7A, RPL8, RPL9, RPLP0, RPLP1, RPLP2, RPS10, RPS11, RPS12, RPS13, RPS14, RPS15, RPS15A, RPS16, RPS17, RPS18, RPS19, RPS2, RPS20, RPS21, RPS23, RPS24, RPS25, RPS26, RPS27, RPS27A, RPS27L, RPS28, RPS29, RPS3, RPS3A, RPS4X, RPS4Y1, RPS5, RPS6, RPS7, RPS8, RPS9, RPSA, RRAD, RRAS, RRM2B, RSL1D1, RSPH1, RSPH3, RSPH4A, RSPH9, RSRC2, RUFY3, RUNDC1, RUVBL1, RUVBL2, S100A10, S100A11, S100A13, S100A14, S100A16, S100A2, S100A4, S100A6, S100A8, S100A9, S100P, SAA1, SAA2, SACK1A, SACK1B, SACK1F, SACK1H, SAFB2, SAMD1, SAMHD1, SANBR, SAP18, SAR1B, SARAF, SAT1, SAXO2, SAXO6, SCAMP4, SCCPDH, SCD, SCGB1A1, SCGB3A1, SCNN1A, SCP2, SCPEP1, SDC1, SDC4, SDCBP, SDCBP2, SDHC, SDR16C5, SEC14L1, SEC23IP, SEC31A, SEC61B, SECISBP2L, SELENBP1, SELENOM, SELENOP, SELENOS, SELENOW, SEM1, SEMA4B, SERF2, SERINC2, SERINC5, SERPINA1, SERPINB1, SERPINB13, SERPINB3, SERPINB4, SERPINB5, SERPINB6, SERPINE1, SERPINE2, SERPINF1, SERPINH1, SESN3, SESTD1, SETD5, SETX, SF1, SF3B2, SFN, SFXN3, SGMS2, SH3BGRL, SH3BGRL3, SH3D19, SHC1, SHMT2, SHROOM3, SIGIRR, SIX1, SIX4, SKIC8, SKP1, SLC11A2, SLC12A7, SLC16A3, SLC16A7, SLC20A1, SLC25A29, SLC25A37, SLC25A4, SLC25A6, SLC27A1, SLC27A2, SLC2A1, SLC2A4RG, SLC34A2, SLC35A2, SLC35A3, SLC35E1, SLC38A1, SLC38A2, SLC39A6, SLC3A2, SLC44A4, SLC4A11, SLC4A4, SLC4A7, SLC5A3, SLC60A1, SLC6A6, SLC7A2, SLC7A5, SLC7A8, SLC9D1, SLCO4A1, SLFN11, SLFN13, SLK, SLPI, SMAD3, SMAP2, SMARCA2, SMARCA4, SMDT1, SMG1, SMIM14, SMIM22, SMYD2, SNAPC3, SNORC, SNRNP25, SNTN, SNX29, SNX3, SOAT1, SOD1, SOD2, SORBS2, SOWAHC, SOX15, SOX4, SOX9, SPA17, SPACA9, SPAG1, SPAG16, SPAG17, SPAG6, SPAG8, SPATA13, SPATA17, SPATA18, SPATA33, SPATA6, SPATA6L, SPATS2L, SPCS1, SPCS2, SPCS3, SPDEF, SPEF1, SPEF2, SPG11, SPINK5, SPINT1, SPIRE1, SPIRE2, SPMIP6, SPP1, SPPL2B, SPRR1A, SPRR1B, SPRR2D, SPRR3, SPTAN1, SPTBN1, SPTY2D1, SQLE, SQSTM1, SRD5A3, SREBF1, SREK1, SRGAP3, SRI, SRP14, SRP54, SRP9, SRSF4, SRSF9, SSB, SSBP4, SSH1, SSR2, SSR3, SSR4, SSU72, ST13, ST14, ST3GAL1, ST6GAL1, ST6GALNAC1, ST6GALNAC4, ST8SIA4, STARD10, STARD4, STAT6, STEAP4, STING1, STIP1, STK33, STK36, STK40, STMND1, STN1, STOM, STOML3, STOX1, STPG1, STRBP, STYXL1, SUCO, SUDS3, SUGP2, SUGT1, SULT2B1, SUMO1, SUN1, SUPT5H, SYAP1, SYNE1, SYNE2, SYNGAP1, SYNGR2, SYT7, SYTL2, SYTL3, TACC2, TACSTD2, TAF1D, TAGLN2, TANC2, TAX1BP1, TBC1D7, TC2N, TCEA1, TCF25, TCF7L2, TCIM, TCN1, TCP1, TCP11L2, TCTN1, TCTN2, TDRP, TEAD1, TECR, TEKT1, TEKT2, TENM2, TENT5A, TES, TEX26, TEX9, TFAP2A, TFF3, TFPI2, TFRC, TGFB1I1, TGIF1, TGM1, TGM2, THBD, THBS1, TIMM10B, TIMP1, TIMP3, TINAGL1, TIPE1, TJP3, TKT, TLCD4, TLE5, TM4SF1, TM7SF3, TMBIM6, TMC4, TMC5, TMCO1, TMED10, TMEM106B, TMEM107, TMEM123, TMEM125, TMEM165, TMEM184A, TMEM190, TMEM205, TMEM208, TMEM213, TMEM219, TMEM231, TMEM232, TMEM238, TMEM259, TMEM41B, TMEM45A, TMEM45B, TMEM50B, TMEM54, TMEM59, TMEM63A, TMEM67, TMEM68, TMEM87A, TMEM92, TMF1, TMOD3, TMPRSS2, TMPRSS3, TMPRSS4, TMSB10, TMSB4X, TMT1A, TNC, TNFAIP3, TNFAIP8, TNFRSF12A, TNFRSF14, TNFRSF19, TNFSF10, TNFSF9, TNRC6B, TOB1, TOGARAM1, TOGARAM2, TOP1, TP53BP1, TP53INP1, TP53INP2, TP63, TPBG, TPD52L1, TPGS2, TPM2, TPM4, TPPP, TPPP3, TPRG1L, TPT1, TRA2A, TRAF7, TRAK1, TRIB1, TRIB3, TRIM2, TRIM22, TRIM29, TRIM56, TRMT112, TRNAU1AP, TRPV4, TSC2, TSC22D1, TSC22D3, TSGA10, TSHZ2, TSLP, TSNAXIP1, TSPAN1, TSPAN13, TSPAN19, TSPAN3, TSPAN6, TSPAN8, TSPO, TSTD1, TTBK2, TTC17, TTC21A, TTC29, TTC3, TTC39C, TTC9, TTLL10, TTLL5, TUBA1A, TUBA1C, TUBA4A, TUBA4B, TUBB, TUBB2A, TUBB4B, TUBB6, TUBGCP2, TUFM, TULP3, TUSC2, TUSC3, TXN, TXNIP, TXNRD1, TYMP, UACA, UBA52, UBA6, UBAC1, UBAP2, UBB, UBC, UBE2H, UBE2V2, UBL3, UBL5, UBR2, UBR5, UBXN10, UBXN11, UBXN7, UCP2, UFC1, UFM1, UGCG, UGDH, UGP2, ULK4, UNC93B1, UPK1B, UPP1, UQCR10, UQCR11, UQCRH, UQCRQ, URB1, USP33, USP8, UTRN, UVSSA, VAMP8, VAPA, VCF2, VDAC2, VDAC3, VEGFA, VEZF1, VILL, VIM, VMO1, VMP1, VOPP1, VPS13C, VPS35, VRK3, VSIG2, VSTM2L, VWA3A, VWA3B, WDR19, WDR38, WDR45B, WDR49, WDR54, WDR73, WDR90, WDTC1, WEE1, WFDC2, WHRN, WNK1, WNT7B, WSB1, XPNPEP1, XPNPEP3, XPO1, YPEL3, YWHAB, YWHAE, YWHAG, YWHAH, YWHAZ, ZBBX, ZBTB11, ZBTB18, ZBTB20, ZBTB38, ZBTB4, ZBTB43, ZC2HC1A, ZDHHC1, ZDHHC13, ZDHHC7, ZFAND2A, ZFP36, ZFP36L1, ZFP36L2, ZG16B, ZKSCAN1, ZMAT3, ZMYND10, ZMYND12, ZNF106, ZNF165, ZNF267, ZNF273, ZNF428, ZNF431, ZNF440, ZNF487, ZNF581, ZNF638, ZNF664, ZNF680, ZNF875, ZNHIT1, ZNHIT2, ZNHIT6, ZNRD2, ZSCAN18, ZYX
Column: media-1.xlsx-Mock-gene

Paper: PMC7587775 (part 2 of 3)
